Paper: PMC4031329
Source: Rummagene, which extracts columns of genes from supplementary tables. Genes are given as human symbols even where the study used another organism, and not in the table's order.

Column: v1.xml-Table_2-GeneSymbol
Genes (8): GPR78, KRTAP5-5, LETM1, PIWIL4, RNH1, SLC25A22, SLC37A2, TRPM5
